Paper: PMC9044757
Gene lists read by software from the paper's tables and supplementary files (Rummagene). Names were converted to human gene symbols, whatever the organism studied; row order is not kept.

Column: 13045_2022_Article_1263.nxml--Key_metabolic_genes
Caption: novo nucleotide metabolism is regulated by several critical metabolic genes and encoded enzymes (Table **1**)  Key metabolic genes and related metabolites from the nucleotide metabolism in cancer immunityNucleotide metabolismNT5E (CD73)ENTPD1(CD39)PNPPurine metabolismADSSADAXDHPPATPRPSGARTIMPDHPyrimidine metabolismCADDHODHUMPSDPYDCDD
Genes (11): ADA ADSS2 CAD DHODH DPYD GART MSMB PNP PPAT UMPS XDH
